Source: Rummagene, which extracts columns of genes from supplementary tables. Genes are given as human symbols even where the study used another organism, and not in the table's order.

Genes (20): SOCS3, JUNB, FOS, DDIT3, EGR2, TNF, GADD45B, EGR1, IL6, JUN, MYC, CEBPA, FOSB, CEBPD, DUSP1, MCL1, ATF3, HES1, CDKN1A, CEBPB
Column: 42003_2024_6909_MOESM2_ESM.pdf-1-Gene_name

Paper: PMC11438996
